Paper: PMC11987847
Gene lists read by software from the paper's tables and supplementary files (Rummagene). Names were converted to human gene symbols, whatever the organism studied; row order is not kept.

Column: cancers-17-01155.nxml-Table_3-Unnamed_0
Genes (17): FCGR1A TFRC CD34 CD33 CD14 CD4 NCAM1 KIT FUT4 CD38 CLEC12A ANPEP IL3RA CD36 CD7 PTPRC CD19
